Paper: PMC6284858
Gene lists read by software from the paper's tables and supplementary files (Rummagene). Names were converted to human gene symbols, whatever the organism studied; row order is not kept.

Column: oncotarget-09-36413.nxml--Gene
Caption: To address whether resistance to SP-2509 is a direct consequence of acquired mutations in KDM**1**  Mutations identified in SP-2509 drug resistant A673 cellsMRPL45OCA2HMCN2SERPINC1MAGEL2GJB4ALPLE2F2SEMA5APKHD1ZNF781APOBRSH2D4ACSNK1DLAMTOR5CBLMRPS10TPCN1MTMR8HLA-DQA1IRF7HEPHAHNAK2
Genes (22): AHNAK2, ALPL, APOBR, CBL, CSNK1D, E2F2, GJB4, HEPH, HLA-DQA1, HMCN2, IRF7, LAMTOR5, MAGEL2, MRPL45, MRPS10, MTMR8, OCA2, PKHD1, SEMA5A, SERPINC1, SH2D4A, TPCN1
